Paper: PMC3087716
Source: Rummagene, which extracts columns of genes from supplementary tables. Genes are given as human symbols even where the study used another organism, and not in the table's order.

Column: pone.0018378.s005.doc-0-Gene_symbol
Caption: 10 (Table 3) were examined for the genes overlapping with the basal cell signature (**Table S5**)  Genes Comprising Top Gene Ontology Categories in the Human Basal Cell Signature. (DOC)  Click here for additional data file
Genes (187): ADAMTS1, ALOX15B, ANAPC11, ANGPTL4, APBB2, AREG, ARTN, AXL, BCAT1, BCL10, BMP1, BMP2, BNC1, CALD1, CAP1, CCNA1, CCND2, CCNE1, CDC25B, CDC42, CDC6, CDH11, CDK16, CDK6, CDK8, CDKN1A, CDKN3, CELF2, CHEK1, COL12A1, COL7A1, CPM, CRABP2, CSRP2, CUL4A, CYP1B1, DBN1, DCBLD2, DKK3, DNM2, DPYSL4, DSP, DST, DUSP6, E2F3, E2F7, EBP, EDN1, EGFR, EMP1, EPHB2, EPHB4, EREG, ETS1, FABP5, FASTKD4, FBN2, FEZ1, FGD1, FGF11, FGF2, FHL1, FHL3, FLNA, FLNB, FOSL1, FSCN1, FXYD5, G0S2, GADD45A, GART, GJA1, GMPS, GRN, HBEGF, HDGFL3, HK2, HMGA1, IER3, IFRD1, IFRD2, IGFBP6, IL18, IL1B, IVL, JAG1, JARID2, KLF6, KLK10, KLK5, KLK6, KLK7, KLK8, KPNA2, KRT16, KRT17, KRT5, KRT6A, KRT6B, LAMA3, LAMB3, LAMC1, LAMC2, LAMP3, LATS2, LMNA, MAD2L2, MAP3K20, MAPK13, MAPK6, MATN3, MCAM, MCC, MET, MKKS, MN1, MPHOSPH6, MXD1, MYC, NAP1L1, NCKAP1, NF2, NME1, NPAS2, NPM1, NRAS, NRG1, NRP1, NSD2, NTNG1, OSMR, P3H4, PAICS, PARD6G, PAWR, PDGFA, PDGFC, PDLIM5, PGF, PHGDH, PLK3, PPAT, PTGS2, PTHLH, PYY, RBFOX2, RIOK3, ROBO3, SCEL, SDCBP2, SEMA3B, SERPINE2, SESN2, SFN, SGCG, SHC1, SLC3A2, SNAI2, SOCS2, SOX15, SPRR1A, SPRR1B, SPRR2B, SSR1, TACC1, TEAD4, TFAP2A, TGFA, TGFB1, TGFB1I1, TGFB2, TGFBI, THBS1, TIMP1, TLE1, TNFRSF12A, TNNT1, TPM1, TPM4, TPP1, TUFT1, TWIST2, UBE2V2, VEGFA, VEGFC, WNT7A, ZMYND11

Column: pone.0018378.s003.doc-0-Gene_symbol
Caption: the genes of the basal cell signature corresponding to these KEGG pathways were identified (**Table S3**)  Genes Comprising the Significant GATHER KEGG Categories of the Human Basal Cell Signature. (DOC)  Click here for additional data file
Genes (81): ACTN1, AKT3, ARPC2, ARPC5L, ATF4, CAV1, CAV2, CCND2, CD44, CDC25B, CDC42, COL4A2, COL4A6, CRK, CSNK2A1, DIAPH1, DUSP5, DUSP6, DUSP7, EGFR, FER, FGD1, FGF11, FGF2, FLNA, FLNB, FYN, GADD45A, HSPA5, HSPA9, HSPG2, IL1B, ITGA3, ITGA5, ITGA6, ITGB1, ITGB4, ITGB6, LAMA3, LAMB1, LAMB3, LAMC1, LAMC2, MAP2K1, MAP3K20, MAP4K4, MAPK13, MAPK6, MAPKAPK3, MET, MSN, MYC, NCKAP1, NECTIN1, NRAS, PARVB, PDGFC, PFN1, PGF, PLA2G12A, PTK6, RAC2, RRAS, RRAS2, SDC1, SHC1, SLC9A1, SNAI2, SSH1, TGFB1, TGFB2, TGFBR1, THBS1, TJP1, TNC, VCL, VEGFA, VEGFC, WASF1, YES1, ZYX

Column: pone.0018378.s006.doc-0-Gene_symbol
Caption: pathways overrepresented in the basal cell signature (Table 4) and the component genes identified (**Table S6**)  Genes Comprising the Significant Canonical Pathways of the Human Basal Cell Signature. (DOC)  Click here for additional data file
Genes (102): AAK1, ACTN1, ADAM17, AKT3, AP2B1, AP2S1, AREG, ARPC2, ARPC5L, ASAP1, ATF4, CAV1, CBL, CCNE1, CDC42, CDK6, CDKN1A, CLTB, CREB5, CRK, CSNK2A1, CTTN, DNM1L, DNM2, DSP, E2F3, EGFR, EPHB2, EPHB4, EREG, ERRFI1, ETS1, FBLIM1, FERMT2, FGF11, FGF2, FLNA, FLNB, FYN, GABPB1, GNA15, GNAI3, GNB1, GNG10, HBEGF, HIF1A, IRS1, ITGA3, ITGA5, ITGA6, ITGB1, ITGB4, ITGB6, ITPR3, LAMB1, LAMC1, LDLR, MAP2K1, MAP4K4, MET, MMP2, MYC, MYL12A, NF2, NRAS, NRG1, PARD6G, PARVB, PDGFA, PDGFC, PGF, PLCD3, PLCH2, PPP1R14B, PPP2R5C, PTEN, PTGS2, PTPN11, RAC2, RALA, RAP2A, RAP2B, RHOC, RHOD, RHOF, RRAS, RRAS2, RSU1, SHC1, SLC2A1, SNAI2, TCF3, TGFA, TGFB1, TGFB1I1, TSPAN4, TSPAN5, VCL, VEGFA, VEGFC, WNT7A, ZYX

Column: pone.0018378.s002.doc-0-Gene_symbol
Caption: mice, there was a considerable overlap between the mouse and human basal cell signatures (**Table S2**)  Basal Cell-specific Genes Shared by Human and Mouse. (DOC)  Click here for additional data file
Genes (118): ADGRG6, AHNAK2, AJUBA, AMOTL1, ANKRD29, ARPC2, ARPC5L, ARSJ, ARTN, AXL, BMAL2, BMP1, BNC1, BNIP2, CALD1, CAPG, CAV1, CAVIN3, CCDC3, CCDC88A, CD109, CDH13, COL17A1, COL4A2, COL7A1, CTH, DKK3, DNAJB9, DNAJC21, DSC2, DSC3, DST, DUSP7, EHD2, ELOVL4, ELOVL6, ELOVL7, EPHB4, ETF1, ETV4, FADS1, FADS2, FAM110C, FBLN1, FBN2, FLNA, FLNB, FOSL1, FOXA2, FSCN1, FSTL3, GPC1, GPR87, HDGFL3, HYCC1, IL1RN, IL20RB, INF2, ITGA3, ITGB1, JUP, KLHL29, KRT17, KRT5, LAMA3, LAMB3, LGALSL, LZIC, MAP4K4, MMD, MREG, MSN, MTHFD1L, MYO5A, NDRG1, NECTIN1, NEDD4, NTN4, PARD6G, PDGFC, PHGDH, PITPNC1, PLCH2, PMEPA1, PPP1R18, PRAG1, PROCR, PTPN14, QKI, RAB38, RAP2A, RAP2B, RAP2C, REEP4, RGS10, S100A10, SACS, SCEL, SCHIP1, SERPINB5, SERPINE2, SH3RF2, SHMT2, SLC2A9, SLC6A8, SNAI2, SNCG, STARD4, TGFB1, TGFB1I1, TGFBI, TINAGL1, TNC, TP63, TPBG, TUBB6, UNC5B, YIF1B
